Source: Rummagene, which extracts columns of genes from supplementary tables. Genes are given as human symbols even where the study used another organism, and not in the table's order.

Genes (58): ADAMTS8, KDM6B, IFT22, TGFB1, DKK1, CCN4, KLHL5, GFOD2, CRB2, IL34, PAPPA2, SPOCK2, WFIKKN2, CPA4, IFNG, MFAP4, LIPI, ADAMTSL1, MEPE, CRYBG2, MMP8, CPA3, WFDC1, CPXM2, IFT172, VSTM2A, PCSK5, OLFML3, LOXL1, IBSP, ITIH4, RASAL2, WNT16, FUCA2, PCOLCE2, FBLN1, VMO1, APCS, CPB1, SMTN, A2M, PAPPA, FAM3A, SERPINE1, SLIT3, PYY, CPB2, BPGM, COL22A1, LEFTY1, NELL1, ERFE, BPIFB2, LTF, COL11A2, SCUBE2, IGFBP2, NTF4
Column: oncotarget-08-74987.nxml--Symbol
Caption: revealed 63 secreted factors that are upregulated more than 2-fold following cabozantinib treatment (Table **4**)  Cabozantinib upregulated genes that encode secreted factorsNELL1TGFB1NTF4LEFTY1DKK1IFNGCcl27aIBSPFAM3AWISP1FAM132BWFDC1MEPECFC1/CFC1BAIM1LRASAL2VMO1FBLN1ITIH4Hamp/Hamp2SMTNBPIFB2IGFBP2PCOLCE2FcnaMFAP4OLFML3KLHL5CRB2IFT22VSTM2AIL34IFT172WNT16ADAMTSL1SPOCK2APCSSLIT3COL11A2PYYWFIKKN2KDM6BSCUBE2SERPINE1COL22A1LIPIGFOD2FUCA2LOXL1PAPPA2MMP8PAPPACPXM2CPB1CPA3CPB2CPA4ADAMTS8Prss32LTFPCSK5BPGMA2M

Paper: PMC5650395
